Paper: PMC11817629
Gene lists read by software from the paper's tables and supplementary files (Rummagene). Names were converted to human gene symbols, whatever the organism studied; row order is not kept.

Column: 12859_2025_Article_6051.nxml-Table_2-Gene_Symbol; 12859_2025_Article_6051.nxml-Table_5-TCGA_top_SLC25_GSH_candidates
Genes (11): SLC25A24 SLC25A40 SLC25A10 SLC25A13 SLC25A3 SLC25A1 SLC25A43 SLC25A11 SLC25A37 SLC25A39 MTCH2

Column: 12859_2025_Article_6051.nxml-Table_4-Gene_symbol
Genes (9): SLC25A39 SLC25A5 SLC25A12 SLC25A22 MTCH2 SLC25A10 SLC25A1 SLC25A13 SLC25A18

Column: 12859_2025_Article_6051.nxml-Table_4-Gene_symbol_1
Genes (5): SLC25A10 SLC25A11 SLC25A1 SLC25A39 SLC25A28

Column: 12859_2025_Article_6051.nxml-Table_4-Gene_symbol_2
Genes (6): SLC25A36 SLC25A20 SLC25A25 SLC25A38 SLC25A30 SLC25A29

Column: 12859_2025_Article_6051.nxml-Table_5-Unnamed_4
Genes (11): SLC25A5 SLC25A4 SLC25A28 MTCH2 SLC25A10 SLC25A13 SLC25A25 SLC25A40 SLC25A39 SLC25A42 SLC25A11

Column: 12859_2025_6051_MOESM2_ESM.docx-2-Unnamed_0
Genes (27): MCU ATP5MC3 PNKD OAT IDH1 ADH5 HKDC1 ALDH2 CHCHD5 CYB5A PC MRPL22 ATPAF1 HSDL2 ECHS1 TIMM9 GSR AIFM2 ETHE1 SUCLG2 ACADVL HADHB NENF CPS1 GLRX2 PARK7 ABCB6
